Source: Rummagene, which extracts columns of genes from supplementary tables. Genes are given as human symbols even where the study used another organism, and not in the table's order.

Genes (32): DGAT1, IFITM2, MX1, IFIT3, RSAD2, IFNAR2, USP18, IRF9, IRF7, CXCL10, ACTB, IRF3, SOCS1, SLC2A4, IFNAR1, STAT2, SLC2A1, CD36, IL10RB, IFIT2, STAT1, FAS, APOB, APOA4, IFIT1, APOD, MX2, ISG15, ISG20, IFITM1, IFNLR1, APOA1
Column: mmc1.pdf-5-Gene; mmc2.pdf-50-Gene

Paper: PMC11970327
